Paper: PMC5147609
Source: Rummagene, which extracts columns of genes from supplementary tables. Genes are given as human symbols even where the study used another organism, and not in the table's order.

Column: v1.xml-Table_1-Gene_target_s
Genes (7): CCN2 CKS2 LOX PTEN RARB SMAD2 ZEB1
